Paper: PMC10667621 (part 1 of 2)
Source: Rummagene, which extracts columns of genes from supplementary tables. Genes are given as human symbols even where the study used another organism, and not in the table's order.

Column: CTM2-13-e1473-s003.xlsx-Table_S1-Table_S1_2_Differentially_expressed_genes_between_high-_and_low-LEPRE1_subgroups_in_Chinese_ESCC_n_80; CTM2-13-e1473-s003.xlsx-Table_S1-Table_S1_3_Differentially_expressed_genes_between_tumor_and_normal_groups_in_Chinese_ESCC_n_160
Caption: larger proportion of CD8+ T cells, Tregs and M1 macrophages by CIBERSORT analysis (Table **S1.1**)  Supporting Information  Click here for additional data file
Genes (42): FLRT2, CEACAM6, COL5A1, KRT78, MMP1, COL3A1, TMPRSS11B, IL36A, COL1A1, TMPRSS11A, MUC21, TMPRSS11E, TGFBI, MAL, CSPG4, INHBA, CEACAM5, CAPN14, PXDN, S100A9, KRT13, KRT4, SPRR2A, PDPN, MFAP2, BCAM, ISLR, CLCA4, TNC, AEBP1, VCAN, MMP11, COL12A1, POSTN, COL1A2, CRNN, COL5A2, SPRR3, BGN, COL17A1, TGM3, S100A8

Column: CTM2-13-e1473-s003.xlsx-Table_S1-Table_S1_4_Difference_of_immune_checkpoint_blockade_between_high-_and_low-LEPRE1_subgroups_in_Chinese_ESCC_n_80
Caption: larger proportion of CD8+ T cells, Tregs and M1 macrophages by CIBERSORT analysis (Table **S1.1**)  Supporting Information  Click here for additional data file
Genes (6): LAG3, IDO1, HAVCR2, CTLA4, CD274, TIGIT

Column: CTM2-13-e1473-s003.xlsx-Table_S5-Unnamed_5
Caption: larger proportion of CD8+ T cells, Tregs and M1 macrophages by CIBERSORT analysis (Table **S1.1**)  Supporting Information  Click here for additional data file
Genes (31): CD86, CD274, HLA-DRB1, LAG3, CMKLR1, HLA-E, HLA-DQA1, PVR, CTLA4, CD200R1, CD8A, LGALS3, LAIR1, STAT1, CEACAM1, CD27, PDCD1, CD80, CXCR6, CXCL9, NKG7, IDO1, CD200, ADORA2A, PSMB10, CCL5, HAVCR2, TIGIT, CD276, PDCD1LG2, BTLA

Column: CTM2-13-e1473-s003.xlsx-Table_S5-Unnamed_10
Caption: larger proportion of CD8+ T cells, Tregs and M1 macrophages by CIBERSORT analysis (Table **S1.1**)  Supporting Information  Click here for additional data file
Genes (105): HLA-A, HLA-DQA2, CD80, CCR7, TNFRSF8, CCR1, CD70, HLA-DRA, CX3CR1, CCL14, CCL20, CCL26, HLA-DMB, TNFRSF13C, TNFRSF14, ICOSLG, CXCL13, CXCR1, CCL8, CCL24, IL6, TAP2, IL6R, CXCL3, CD40, CXCL11, CCL2, CCL5, CXCL1, TNFRSF9, B2M, CCL19, CCR2, HLA-B, CCL28, HLA-DMA, XCR1, TNFRSF18, HLA-DOA, CD28, XCL1, CCR10, ICOS, TNFRSF13B, HLA-DOB, IL2RA, CXCL9, CD276, CXCL10, TAPBP, CCR4, CXCL2, CXCR2, CCR6, TNFRSF4, CXCL14, NT5E, CCL13, HLA-E, CCL21, ULBP1, TNFRSF25, TAP1, CCL18, KLRK1, CXCR5, KLRC1, TNFSF15, HLA-DQB1, CX3CL1, HLA-DRB1, CCL17, LTA, CCL3, HLA-DQA1, CXCL16, HLA-DPB1, CCL11, ENTPD1, RAET1E, CD48, CXCL17, TNFSF13B, CXCL6, PVR, CD27, CXCL12, CXCR4, TNFSF18, TNFSF13, HLA-F, CXCR6, TNFSF4, CCL4, HLA-DPA1, CCR5, TNFSF9, MICB, CD86, CCL22, TMIGD2, CXCR3, HLA-C, TNFSF14, CD40LG

Column: CTM2-13-e1473-s003.xlsx-Table_S6-Unnamed_2
Caption: larger proportion of CD8+ T cells, Tregs and M1 macrophages by CIBERSORT analysis (Table **S1.1**)  Supporting Information  Click here for additional data file
Genes (31): CD209, PSMB1, HAVCR2, STAT1, CHI3L2, CCL3L1, AKT3, MS4A1, CX3CL1, ICOS, MARCO, ADRA2B, CD19, CD8B, CDC14A, KLRD1, ZAP70, PRKCQ, SHC1, JUN, CD44, CD1B, CCL5, IFNG, ACP2, HLA-DOA, CRLF1, CSF3R, MX1, DUSP4, PRG2

Column: CTM2-13-e1473-s003.xlsx-Table_S6-Unnamed_3
Caption: larger proportion of CD8+ T cells, Tregs and M1 macrophages by CIBERSORT analysis (Table **S1.1**)  Supporting Information  Click here for additional data file
Genes (30): ISG15, CCL17, CXCL2, ATM, LRBA, IFNGR1, CD8A, CXCL13, CYP4F3, CXCL5, CD52, CTSG, CD4, PDCD1, CD27, RASGRP1, ABCD1, CD3D, ZAP70, RRAD, PPP1R13B, KLRF1, SOS2, CD72, HLA-DOB, LTA, TNFSF10, RALA, TCL1A, VASH1

Column: CTM2-13-e1473-s003.xlsx-Table_S6-Unnamed_4
Caption: larger proportion of CD8+ T cells, Tregs and M1 macrophages by CIBERSORT analysis (Table **S1.1**)  Supporting Information  Click here for additional data file
Genes (32): CCR2, CHUK, C1QA, PF4, F13A1, ITM2A, IFIT1, VAV1, ITGAL, APBB2, PSMC4, TPSAB1, OAS1, XCL1, AKT1, NOS2, MALT1, HSD11B1, USP9Y, ENTPD1, NUP160, CCL22, SCG5, MYO7A, CD3G, CD274, GPD1, GNLY, MS4A1, KLRC3, CLEC5A, PIAS1

Column: CTM2-13-e1473-s003.xlsx-Table_S6-Unnamed_5
Caption: larger proportion of CD8+ T cells, Tregs and M1 macrophages by CIBERSORT analysis (Table **S1.1**)  Supporting Information  Click here for additional data file
Genes (32): CCL17, PPP3R2, SLC18A2, PRR5, TCL1A, IFIT3, CD3D, CAMK2B, FAM111A, PLA2G6, DDX17, PCNX1, FOXP3, CD8A, MSR1, GNLY, WAS, SULT1C2, CD28, MX1, CHGB, KLRD1, RAF1, INPP5D, FPR2, CCL13, PSMB1, CD1E, TNFRSF9, PIAS1, FDX1, DOK5

Column: CTM2-13-e1473-s003.xlsx-Table_S6-Unnamed_6
Caption: larger proportion of CD8+ T cells, Tregs and M1 macrophages by CIBERSORT analysis (Table **S1.1**)  Supporting Information  Click here for additional data file
Genes (32): SF1, CCL22, PDPK1, PPP3CC, IFIT3, KCNJ15, CMKLR1, PLA2G6, IL32, TPR, SOS1, HLA-DOB, PRKCB, PSMA4, IFI44, IL12RB2, MMP12, NPR1, ITGA4, CTSW, CXCL12, EWSR1, ATM, CCL3, TPSAB1, SP100, MYO7A, HLA-DRB1, KLRC1, LCK, PHF10, SULT1C2

Column: CTM2-13-e1473-s003.xlsx-Table_S6-Unnamed_7
Caption: larger proportion of CD8+ T cells, Tregs and M1 macrophages by CIBERSORT analysis (Table **S1.1**)  Supporting Information  Click here for additional data file
Genes (32): PPP3R2, APBB2, MME, TRAPPC9, LIME1, KLRC2, MSR1, TRAT1, FLOT2, FLI1, HRAS, PHLDA1, CD163, CAMK2A, ICA1, FABP4, IFI35, CCL7, PNOC, CXCL9, MS4A2, FOXP1, PPP3R1, PPFIBP2, KLRB1, MALT1, NUP107, EIF2AK2, CD4, LCP2, L1CAM, UCP3

Column: CTM2-13-e1473-s003.xlsx-Table_S6-Unnamed_8
Caption: larger proportion of CD8+ T cells, Tregs and M1 macrophages by CIBERSORT analysis (Table **S1.1**)  Supporting Information  Click here for additional data file
Genes (29): PIK3CB, OAS1, SIRPG, KLRD1, KLF12, SCAMP2, CLEC10A, PRKCQ, FCER1G, DNAJB1, FYN, CARD11, PPP3CC, SEC24C, IKBKB, FOXJ1, GDPD5, HEY1, NPR1, IRF7, HS3ST2, CAMK2B, LIPA, CXCR6, RFXAP, CCL2, CPA3, APOD, CTSK

Column: CTM2-13-e1473-s003.xlsx-Table_S6-Unnamed_9
Caption: larger proportion of CD8+ T cells, Tregs and M1 macrophages by CIBERSORT analysis (Table **S1.1**)  Supporting Information  Click here for additional data file
Genes (31): PPP3R1, CDK5R1, MAPK3, ICAM1, CTLA4, PTGDS, MYO15A, SYT17, PRKCA, CUL1, PPP3R2, SH2D1B, NAP1L4, ALOX5, LRP1, RFX5, ST3GAL1, TPSB2, IFIT2, ADAMDEC1, CCL1, ARHGAP8, CD19, HLA-DQA1, CXCR2, BCL11B, LTK, ZBTB32, NDC1, RSAD2, KLRK1

Column: CTM2-13-e1473-s003.xlsx-Table_S6-Unnamed_10
Caption: larger proportion of CD8+ T cells, Tregs and M1 macrophages by CIBERSORT analysis (Table **S1.1**)  Supporting Information  Click here for additional data file
Genes (31): HLA-DRB1, TIGIT, ARL8B, IFI44L, TAB2, AKT1, CR2, OAS2, NKG7, BATF, DUSP4, JAK2, CD38, GZMM, PAK4, HLA-G, COLEC12, IFNA5, CD86, PSMC4, INPP4B, ST8SIA1, MME, MS4A6A, TPSAB1, CCR6, MEFV, SP100, LRRC42, CD2, PPP3CC

Column: CTM2-13-e1473-s003.xlsx-Table_S6-Unnamed_11
Caption: larger proportion of CD8+ T cells, Tregs and M1 macrophages by CIBERSORT analysis (Table **S1.1**)  Supporting Information  Click here for additional data file
Genes (29): IFI35, ICOS, NFATC4, ASF1A, SLC16A7, IL20RA, CD276, SNAP47, PLA2G6, BRAF, GPC4, FCGR3B, HAMP, RASGRP2, MID1, GZMH, CSF2, IFITM1, PRKCQ, MARCO, IFNA4, TAP1, CTNS, PDCD1, CCL20, LCK, PPP3R1, CASP8, CSK

Column: CTM2-13-e1473-s003.xlsx-Table_S6-Unnamed_12
Caption: larger proportion of CD8+ T cells, Tregs and M1 macrophages by CIBERSORT analysis (Table **S1.1**)  Supporting Information  Click here for additional data file
Genes (27): VAV1, TRIM35, MADD, PTPRC, GUCA1A, PSME4, SRSF7, CTLA4, CXCR5, EIF2AK2, FCRL2, HGF, TPSAB1, MSR1, FRYL, SH3BP2, KLRD1, PTPN6, KMT2A, MMP12, HLA-E, CCRL2, IFNA2, IFI27, DYSF, WARS1, IP6K2

Column: CTM2-13-e1473-s003.xlsx-Table_S6-Unnamed_13
Caption: larger proportion of CD8+ T cells, Tregs and M1 macrophages by CIBERSORT analysis (Table **S1.1**)  Supporting Information  Click here for additional data file
Genes (28): VIM, TBC1D5, TRAF6, RSAD2, SIGIRR, MNDA, BLK, PCOLCE2, IRF9, NUP133, IKBKB, CD70, INPP5D, CARD9, IDO1, IFNA1, CD27, SHC4, SRSF10, PCM1, CCR2, MAP4K1, ELAPOR1, KCNJ15, APBA2, UBE2D1, MS4A2, TRIM14

Column: CTM2-13-e1473-s003.xlsx-Table_S6-Unnamed_14
Caption: larger proportion of CD8+ T cells, Tregs and M1 macrophages by CIBERSORT analysis (Table **S1.1**)  Supporting Information  Click here for additional data file
Genes (28): MAP3K8, PRF1, PVALB, TPSAB1, MX2, CD1E, MPPED1, HAUS3, TRIM2, FBXW11, DAPP1, TRA, DPP4, FCAR, RGS1, TNFRSF1B, SOS2, IKBKG, OASL, LGMN, LAG3, ZBTB16, CXCR4, CHIT1, PRPF31, MRC1, NEDD4, TBCD

Column: CTM2-13-e1473-s003.xlsx-Table_S6-Unnamed_15
Caption: larger proportion of CD8+ T cells, Tregs and M1 macrophages by CIBERSORT analysis (Table **S1.1**)  Supporting Information  Click here for additional data file
Genes (29): GATA2, ZAP70, CXCL6, GAB2, TRIM3, ITM2A, FCAR, PHC3, LEPROTL1, RAC2, TNFRSF1B, EGFL6, RUNX3, PSME3, COCH, CAMK2A, ICA1, TRA, PAG1, NKG7, ITPR2, MUC3B, PTGDS, MS4A6A, EIF2AK2, ABCG2, VAV2, IRF1, MAP3K7

Column: CTM2-13-e1473-s003.xlsx-Table_S6-Unnamed_16
Caption: larger proportion of CD8+ T cells, Tregs and M1 macrophages by CIBERSORT analysis (Table **S1.1**)  Supporting Information  Click here for additional data file
Genes (27): PTPN6, EZR, MAP2K3, HDC, EIF4G3, PELO, ZFP36L2, PAK3, FLOT1, NFATC3, CCR7, SH2D1A, CD1A, AKT1, ANOS1, OAS3, RPA1, NRAS, MAP2K2, CTSS, APOL3, PDCD1LG2, IFIT2, CEACAM3, OSBPL10, BST2, TSHR

Column: CTM2-13-e1473-s003.xlsx-Table_S6-Unnamed_17
Caption: larger proportion of CD8+ T cells, Tregs and M1 macrophages by CIBERSORT analysis (Table **S1.1**)  Supporting Information  Click here for additional data file
Genes (26): TNFSF10, CLEC5A, UBE2L3, DUSP5, OAS2, PPARG, ACKR4, VWA5A, GADD45A, NUP37, AKT3, RORA, AKT2, ACP5, PLEK, PTPRC, HLA-C, NRAS, CXCL10, FPR2, CD6, RAC3, LDLRAD4, PSMA4, CHP2, PSMB10

Column: CTM2-13-e1473-s003.xlsx-Table_S6-Unnamed_18
Caption: larger proportion of CD8+ T cells, Tregs and M1 macrophages by CIBERSORT analysis (Table **S1.1**)  Supporting Information  Click here for additional data file
Genes (27): TAP1, IRF9, FYB1, AFAP1L2, ZFP36L2, CBL, CD19, PIK3R1, CCL25, CD96, SIGLEC6, NRAS, MAPK9, HEY1, ITGB2, GPC4, APBA2, LRP8, IFNG, SEH1L, STAT1, HLA-B, RAP1GAP, TNFRSF17, TIMM8A, ANP32B, PRSS23

Column: CTM2-13-e1473-s003.xlsx-Table_S6-Unnamed_19
Caption: larger proportion of CD8+ T cells, Tregs and M1 macrophages by CIBERSORT analysis (Table **S1.1**)  Supporting Information  Click here for additional data file
Genes (28): ELANE, PSMC5, AKT3, CXCL10, KAT6A, NCALD, OAS1, PTGIR, HPSE, ME1, HLA-DMB, ATF7IP, ABCB4, SP110, GSK3A, TOX, DDX50, CCL21, GZMB, PTPN6, ORAI1, SIGIRR, MYO7A, IL22, SLC7A8, TIGIT, PIK3CB, MAP2K1

Column: CTM2-13-e1473-s003.xlsx-Table_S6-Unnamed_20
Caption: larger proportion of CD8+ T cells, Tregs and M1 macrophages by CIBERSORT analysis (Table **S1.1**)  Supporting Information  Click here for additional data file
Genes (25): CXCL9, IFI44, DGKI, WAS, ST8SIA4, VAV1, VAV2, CXCR5, REPS1, HLA-DMA, AKAP5, ZEB1, BLNK, DDX60, BORA, PIK3CD, DNASE2B, VWA5A, TRIM38, ICAM1, NFAT5, PSME1, CUL1, GSTT1, GIMAP5

Column: CTM2-13-e1473-s003.xlsx-Table_S6-Unnamed_21
Caption: larger proportion of CD8+ T cells, Tregs and M1 macrophages by CIBERSORT analysis (Table **S1.1**)  Supporting Information  Click here for additional data file
Genes (25): HLA-A, FYN, FCGR3B, ZNF609, CD22, NUP50, XCL1, TAB2, CHP2, CCL7, STAT1, DUSP2, STAB1, SLC7A10, PSPC1, NR0B2, CCL4, PSMD5, UBE2L6, CMA1, PPP2R5C, GLDC, TRA, CREB5, BST2

Column: CTM2-13-e1473-s003.xlsx-Table_S6-Unnamed_22
Caption: larger proportion of CD8+ T cells, Tregs and M1 macrophages by CIBERSORT analysis (Table **S1.1**)  Supporting Information  Click here for additional data file
Genes (25): CD3E, PSMD8, AAAS, SMAD1, SLC25A12, RPP38, XAF1, MEF2C, NFAT5, SIGLEC6, FN1, RAET1E, S100A12, DPP4, IL17RB, ADGRG1, NFATC2, XCL2, PRKCB, FZD2, SUMO1, GZMA, CD72, HSPA1L, USP18

Column: CTM2-13-e1473-s003.xlsx-Table_S6-Unnamed_23
Caption: larger proportion of CD8+ T cells, Tregs and M1 macrophages by CIBERSORT analysis (Table **S1.1**)  Supporting Information  Click here for additional data file
Genes (24): MEF2C, CD3E, SKAP1, IKBKB, CSF1R, GGT1, SHC1, TRIM62, POMT1, NFKB1, ATF2, FCGR3B, ACKR3, HNRNPH1, HSPA1B, PSMB8, THUMPD1, TOX, CDC34, SP110, CD163, ULBP3, CNN2, NUP188

Column: CTM2-13-e1473-s003.xlsx-Table_S6-Unnamed_24
Caption: larger proportion of CD8+ T cells, Tregs and M1 macrophages by CIBERSORT analysis (Table **S1.1**)  Supporting Information  Click here for additional data file
Genes (24): STX16, IFIH1, GM2A, NFKBIB, NCK1, MAP2K4, ACKR2, LAYN, FCGR3A, GBP3, BLNK, JAK2, OASL, CD79A, MLPH, HS3ST2, VAMP2, TRA, GRAP2, HSPA2, CD28, PASK, LRRN3, TNFRSF10C

Column: CTM2-13-e1473-s003.xlsx-Table_S6-Unnamed_25
Caption: larger proportion of CD8+ T cells, Tregs and M1 macrophages by CIBERSORT analysis (Table **S1.1**)  Supporting Information  Click here for additional data file
Genes (24): AKT1, BST2, CD81, CHUK, CH25H, GBP1, PSMB8, SYNGR3, CD38, SCARB2, RAE1, ZNF91, PSMC6, TNFRSF1A, NFKBIA, ADCYAP1, MRTFB, SLC22A4, KIR2DS5, CYLD, TRA, CCL28, CSF2, GOLGA8A

Column: CTM2-13-e1473-s003.xlsx-Table_S6-Unnamed_26
Caption: larger proportion of CD8+ T cells, Tregs and M1 macrophages by CIBERSORT analysis (Table **S1.1**)  Supporting Information  Click here for additional data file
Genes (23): TECPR2, SAMHD1, PAK6, MEF2A, HLA-G, ITGAE, PAG1, BCR, LGALS3BP, CXCL13, SNRPN, CD81, IRF6, SIGLEC6, ZNF22, PSMA3, ATP9A, PIK3R5, BCAT1, SPIB, IFI44L, LMAN2L, PTPN13

Column: CTM2-13-e1473-s003.xlsx-Table_S6-Unnamed_27
Caption: larger proportion of CD8+ T cells, Tregs and M1 macrophages by CIBERSORT analysis (Table **S1.1**)  Supporting Information  Click here for additional data file
Genes (23): SLC24A3, PPP3CA, CSK, RGS2, IFITM3, MID1, TRAF3IP3, BCL11A, BTG3, BCAT1, PSME4, KIR3DL1, SLC25A37, CXCR5, TMC6, NCR1, NFKBIE, CR2, PSMC1, TRIM25, ADAR, SLC26A6, PASK

Column: CTM2-13-e1473-s003.xlsx-Table_S6-Unnamed_28
Caption: larger proportion of CD8+ T cells, Tregs and M1 macrophages by CIBERSORT analysis (Table **S1.1**)  Supporting Information  Click here for additional data file
Genes (22): BST1, DNAJB1, KPNA3, GNG7, RAF1, CCND2, NEFL, KCNK5, PSMB5, RAI14, KIR3DL2, FLNA, TRIM6, CALB2, NCK1, ISG20, DDX60, RORA, CCR5, AKT2, HCST, BLVRB

Column: CTM2-13-e1473-s003.xlsx-Table_S6-Unnamed_29
Caption: larger proportion of CD8+ T cells, Tregs and M1 macrophages by CIBERSORT analysis (Table **S1.1**)  Supporting Information  Click here for additional data file
Genes (22): HBEGF, NCR2, MAPK3, CTLA4, LGALS3BP, FCAR, MSR1, POLR2J2, ITPR1, GBP2, NUDT9, MT2A, CD79B, CXCL16, LDLRAD4, BCL10, PSMA6, HSPA1A, SLC24A3, FLT3LG, FKBP1A, CDC42

Column: CTM2-13-e1473-s003.xlsx-Table_S6-Unnamed_30
Caption: larger proportion of CD8+ T cells, Tregs and M1 macrophages by CIBERSORT analysis (Table **S1.1**)  Supporting Information  Click here for additional data file
Genes (22): RFXANK, PPP3CB, SGCB, NFKBIA, ZNF764, GBP4, IRF1, VAV2, CXCR1, COL8A2, SLA2, KIT, MTHFD1, CDKN2AIP, PREP, AQP3, RPS6KA2, NFATC4, CD72, CSF2, NUP93, CEACAM3

Column: CTM2-13-e1473-s003.xlsx-Table_S6-Unnamed_31
Caption: larger proportion of CD8+ T cells, Tregs and M1 macrophages by CIBERSORT analysis (Table **S1.1**)  Supporting Information  Click here for additional data file
Genes (21): PIK3R5, GALM, IRF8, NFATC1, PRKACA, TRIM35, CREB1, CXCL3, TSC22D3, CD163, PLSCR1, NFATC3, MICAL3, IRF3, PSME2, AKT3, DCSTAMP, TAL1, HLA-DRA, MAF, CRISPLD2

Column: CTM2-13-e1473-s003.xlsx-Table_S6-Unnamed_32
Caption: larger proportion of CD8+ T cells, Tregs and M1 macrophages by CIBERSORT analysis (Table **S1.1**)  Supporting Information  Click here for additional data file
Genes (20): TACSTD2, APOE, IFNA17, KRAS, IRF5, BCL11A, TNFRSF10C, PTPN18, MYO6, CD4, TBCC, PDPK1, PSMA7, NRAS, PSMB9, CSF1, GAB2, ABCC4, TYK2, CXCL5

Column: CTM2-13-e1473-s003.xlsx-Table_S6-Unnamed_33
Caption: larger proportion of CD8+ T cells, Tregs and M1 macrophages by CIBERSORT analysis (Table **S1.1**)  Supporting Information  Click here for additional data file
Genes (22): HERC6, GSK3B, SNX9, PSMD10, SIRPG, PML, G0S2, BACH2, HSPA5, CHI3L1, IFT38, TRIM14, CHP2, NFATC4, PLCG1, TRIM21, FBXW11, PPM1H, PPBP, CD1C, RBM3, SHC3

Column: CTM2-13-e1473-s003.xlsx-Table_S6-Unnamed_34
Caption: larger proportion of CD8+ T cells, Tregs and M1 macrophages by CIBERSORT analysis (Table **S1.1**)  Supporting Information  Click here for additional data file
Genes (21): TRIM5, ABT1, IFIH1, PTGS2, PF4, MAPK14, DOCK9, ICOS, AKT2, RIGI, SAMD9, GRB2, ATG7, CD247, CD74, THADA, MAOB, SIGLEC5, PSMD7, RAP1A, IGL

Column: CTM2-13-e1473-s003.xlsx-Table_S6-Unnamed_35
Caption: larger proportion of CD8+ T cells, Tregs and M1 macrophages by CIBERSORT analysis (Table **S1.1**)  Supporting Information  Click here for additional data file
Genes (20): RAET1L, UBE2L6, KPNB1, LYST, CXCL1, FSCN1, CCR9, CD93, HSPA4, MAPK12, TRIM22, RASGRP3, HPGD, TMEM259, KRAS, CSK, CD84, CMPK2, BCL2, THADA

Column: CTM2-13-e1473-s003.xlsx-Table_S6-Unnamed_36
Caption: larger proportion of CD8+ T cells, Tregs and M1 macrophages by CIBERSORT analysis (Table **S1.1**)  Supporting Information  Click here for additional data file
Genes (20): CCR1, NUP88, LCK, NFAT5, TRIM45, MGAM, IFNA21, SCG2, FDX1, QRSL1, CREBZF, IFITM3, NFATC3, IFI27, MAGEH1, CAMLG, HLA-E, PTPN23, LYN, RIPK2

Column: CTM2-13-e1473-s003.xlsx-Table_S6-Unnamed_37
Caption: larger proportion of CD8+ T cells, Tregs and M1 macrophages by CIBERSORT analysis (Table **S1.1**)  Supporting Information  Click here for additional data file
Genes (21): ALPL, CEP68, RTP4, PPP1R2, RELA, STXBP2, PAK1, GRB2, TPI1, OASL, RASSF5, CTSL, PTGS1, IKBKB, MAPK3, ADAR, DTNB, MS4A4A, CX3CR1, B3GAT1, TRIM2

Column: CTM2-13-e1473-s003.xlsx-Table_S6-Unnamed_38
Caption: larger proportion of CD8+ T cells, Tregs and M1 macrophages by CIBERSORT analysis (Table **S1.1**)  Supporting Information  Click here for additional data file
Genes (20): TLE5, KRAS, HLA-DQA1, TRIM3, TXK, NFKB1, LY6E, LCP2, MAP2K7, CXCL10, IFNA6, SARDH, FPR1, BTK, CEACAM8, MAF, STAT2, PIK3R2, IRF4, SGMS1

Column: CTM2-13-e1473-s003.xlsx-Table_S6-Unnamed_39
Caption: larger proportion of CD8+ T cells, Tregs and M1 macrophages by CIBERSORT analysis (Table **S1.1**)  Supporting Information  Click here for additional data file
Genes (21): GZMB, PIK3CA, KLRK1, KLF9, IFI30, CXCL11, NFKB2, GRB2, SH3TC1, SCN3A, EIF4G2, STAT2, SAMD9L, EMP1, NFKBIB, SLC7A6, CD93, TRIM26, PSMA2, CD8A, MPO

Column: CTM2-13-e1473-s003.xlsx-Table_S6-Unnamed_40
Caption: larger proportion of CD8+ T cells, Tregs and M1 macrophages by CIBERSORT analysis (Table **S1.1**)  Supporting Information  Click here for additional data file
Genes (21): TRIM10, H4C12, RAC1, CYBB, PLCG2, LY6E, CD80, CXCL9, PDE4B, NR0B1, IL4R, PRF1, NUP98, IFNA7, CD8B, PLCG1, FYB1, QRSL1, CXCL8, PSMD3, CREM

Column: CTM2-13-e1473-s003.xlsx-Table_S6-Unnamed_41
Caption: larger proportion of CD8+ T cells, Tregs and M1 macrophages by CIBERSORT analysis (Table **S1.1**)  Supporting Information  Click here for additional data file
Genes (19): STK39, CD68, SLC15A2, LILRB2, PSMD11, OAS3, HLA-DMA, BAD, PLCG2, MAP3K1, TRIM31, IFITM2, IL10RA, CCL11, GRAP2, TOLLIP, CD247, NFKBIA, IFNA8

Column: CTM2-13-e1473-s003.xlsx-Table_S6-Unnamed_42
Caption: larger proportion of CD8+ T cells, Tregs and M1 macrophages by CIBERSORT analysis (Table **S1.1**)  Supporting Information  Click here for additional data file
Genes (14): IFNA10, PLA2G4A, PTK2B, CXCR6, HSP90AA1, NCK2, OAS2, MAP3K14, HLA-F, CD22, HELZ2, PRDM1, NFKB1, SOS1

Column: CTM2-13-e1473-s003.xlsx-Table_S6-Unnamed_43
Caption: larger proportion of CD8+ T cells, Tregs and M1 macrophages by CIBERSORT analysis (Table **S1.1**)  Supporting Information  Click here for additional data file
Genes (14): PSMD9, NFATC2, CD3G, CCL19, CR2, IFNG, CXCL2, MAP3K14, IFNA13, PKM, TRIM29, CXCL11, TRIM21, FCGR2B

Column: CTM2-13-e1473-s003.xlsx-Table_S6-Unnamed_44
Caption: larger proportion of CD8+ T cells, Tregs and M1 macrophages by CIBERSORT analysis (Table **S1.1**)  Supporting Information  Click here for additional data file
Genes (14): PML, MAPK1, NFKBIE, NUP107, CIITA, PTPRC, ITK, NFATC1, MEF2C, USP18, PAK5, XCR1, MYO1E, TRIM21

Column: CTM2-13-e1473-s003.xlsx-Table_S6-Unnamed_45
Caption: larger proportion of CD8+ T cells, Tregs and M1 macrophages by CIBERSORT analysis (Table **S1.1**)  Supporting Information  Click here for additional data file
Genes (14): IL12RB2, PTPN6, SYK, MAPK1, LAT, IRF8, FUT8, SKP1, LCK, CD3D, CCR9, PTGS2, PARP14, IFNA14

Column: CTM2-13-e1473-s003.xlsx-Table_S6-Unnamed_46
Caption: larger proportion of CD8+ T cells, Tregs and M1 macrophages by CIBERSORT analysis (Table **S1.1**)  Supporting Information  Click here for additional data file
Genes (14): TRIM26, ZAP70, TXLNA, SOS2, CCR8, DAG1, EPSTI1, PIK3R5, DUSP4, CAMK2D, TRIM38, PRKCQ, IFNA16, CD3E

Column: CTM2-13-e1473-s003.xlsx-Table_S6-Unnamed_47
Caption: larger proportion of CD8+ T cells, Tregs and M1 macrophages by CIBERSORT analysis (Table **S1.1**)  Supporting Information  Click here for additional data file
Genes (13): PAK1, KIR2DL5A, PSMD14, ITPR3, PSMC5, NUP155, RAB27A, IKBKG, PTPN11, CAMK2G, C1S, CXCR2, PARP12

Column: CTM2-13-e1473-s003.xlsx-Table_S6-Unnamed_48
Caption: larger proportion of CD8+ T cells, Tregs and M1 macrophages by CIBERSORT analysis (Table **S1.1**)  Supporting Information  Click here for additional data file
Genes (13): MMP2, HSPA6, HRAS, PIK3CA, CCL13, HLA-DRA, CD3G, NMI, KLRC3, NCAM1, RIGI, KPNA1, CD28

Column: CTM2-13-e1473-s003.xlsx-Table_S6-Unnamed_49
Caption: larger proportion of CD8+ T cells, Tregs and M1 macrophages by CIBERSORT analysis (Table **S1.1**)  Supporting Information  Click here for additional data file
Genes (12): CCR3, RAF1, HLA-DRB4, CBLC, IL15, PLCG1, PTPN4, FYB1, RNF31, EIF4G1, IFITM1, TRIM48
